Gene lists read by software from the paper's tables and supplementary files (Rummagene). Names were converted to human gene symbols, whatever the organism studied; row order is not kept.

Genes (7): ACTB, B2M, GAPDH, GUSB, PPIA, SDHA, YWHAZ
Column: 41598_2023_Article_45174.nxml--HT29; 41598_2023_Article_45174.nxml--HCT116; 41598_2023_Article_45174.nxml--SW480; 41598_2023_Article_45174.nxml--SW620; 41598_2023_Article_45174.nxml--DLD-1; and 2 more
Caption: the comprehensive ranking of the candidate reference genes. The ranking was shown in Table **1**  Comprehensive ranking of reference genes stability in colonic cancer cell linesB2MYWHAZSDHAGUSBGAPDH18SACTBPPIA

Paper: PMC10584832
